Paper: PMC10040778
Gene lists read by software from the paper's tables and supplementary files (Rummagene). Names were converted to human gene symbols, whatever the organism studied; row order is not kept.

Column: fpubh-11-1087276.nxml--Unnamed_1
Caption: to obtain the relative importance and establish the judgment matrix required by AHP (see **Table 4**)  AHP judgment matrixC1C2C3C4C5C6C7C8C9C10C11C12C13C14C15C16C17C18C19C20C21
Genes (12): BBS9 C12orf57 C2 C3 C4A C5 C6 C7 C9 PLAC8 SUPT20H TBL1XR1
